Source: Rummagene, which extracts columns of genes from supplementary tables. Genes are given as human symbols even where the study used another organism, and not in the table's order.

Genes (6): CACNA1D, KCNB1, CACNA1I, CACNA1C, KCNQ3, HCN1
Column: NIHPP2025.09.30.679453V1-supplement-1.pdf-0-A

Genes (6): KCND3, SCN9A, SCN1B, CACNA1D, HCN1, CACNA1C
Column: NIHPP2025.09.30.679453V1-supplement-1.pdf-0-Unnamed_1

Paper: PMC12621899
